Gene lists read by software from the paper's tables and supplementary files (Rummagene). Names were converted to human gene symbols, whatever the organism studied; row order is not kept.

Genes (1967): AAK1, ABCA2, ABCC2, ABCC4, ABCC5, ABCF1, ABI1, ABI2, ABR, ACACA, ACACB, ACAD9, ACAP2, ACIN1, ACKR3, ACLY, ACSS2, ACTL6A, ACTN4, ACTR8, ADAM10, ADAM17, ADAM9, ADAMTS19, ADAMTSL1, ADAR, ADCY6, ADCY9, ADD1, ADD3, ADGRG1, ADGRG2, ADGRG6, ADGRL2, ADRM1, ADSL, AFAP1, AFDN, AFF4, AGFG1, AGTPBP1, AHNAK, AIF1L, AIFM1, AKAP1, AKAP10, AKAP11, AKAP12, AKAP13, AKAP17A, AKT1S1, AKT2, ALDH7A1, ALDOA, ALG3, ALG5, ALKBH5, ALPL, ALS2, AMOT, AMOTL1, AMOTL2, AMPD2, ANAPC2, ANK1, ANK3, ANKIB1, ANKLE2, ANKRD17, ANKRD18A, ANKRD50, ANKS1A, ANLN, ANO1, ANO6, ANTXR1, ANXA1, ANXA4, AP2A1, AP2M1, AP3B1, AP3D1, APC, APEH, API5, APIP, APLP2, APOB, APP, ARAF, ARFGAP2, ARFGEF1, ARFGEF2, ARFGEF3, ARFIP1, ARGLU1, ARHGAP1, ARHGAP12, ARHGAP17, ARHGAP21, ARHGAP32, ARHGAP35, ARHGAP39, ARHGDIA, ARHGEF12, ARHGEF16, ARHGEF17, ARHGEF2, ARHGEF26, ARHGEF7, ARID1A, ARID4B, ARL6IP4, ARPC5, ARPC5L, ARRB1, ARVCF, ASAP1, ASAP2, ASPH, ATAD2, ATG9A, ATL1, ATL3, ATP11A, ATP11B, ATP13A1, ATP13A3, ATP1A1, ATP2A2, ATP2B1, ATP2B4, ATP7A, ATP8A1, ATRIP, ATRX, ATXN2, ATXN2L, AURKA, AXL, BABAM1, BACC1, BAD, BAG3, BAG4, BAG6, BAIAP2, BAIAP2L1, BAMBI, BASP1, BAZ1A, BAZ1B, BAZ2A, BBX, BCAM, BCAS1, BCL10, BCL2L12, BCL3, BCLAF1, BCR, BDKRB2, BEND6, BET1, BET1L, BICD2, BIN1, BLTP3B, BMPR2, BMS1, BNIP2, BNIP3, BNIP3L, BOD1L1, BPTF, BRAF, BRAP, BRD10, BRD2, BRD4, BRK1, BUD13, BYSL, BZW2, C11orf52, C1orf116, C1orf21, C1orf52, C2CD5, C5AR2, C6orf132, CA12, CACNG4, CAD, CADM1, CALD1, CALM1, CALU, CAMK2D, CAMK2G, CAMK4, CAMSAP2, CAMSAP3, CANX, CAP1, CAP2, CAPG, CAPN7, CAPRIN2, CAPZA1, CAPZA2, CARHSP1, CARMIL1, CASC3, CASK, CASKIN2, CASP6, CAV1, CAV2, CAVIN1, CBARP, CBS, CBX3, CBX4, CBX5, CC2D1A, CCDC124, CCDC137, CCDC50, CCDC6, CCDC77, CCDC80, CCDC82, CCDC86, CCDC93, CCM2, CCNK, CCNL1, CCNL2, CCNY, CCNYL1, CCRL2, CCT4, CCT5, CCT6A, CD274, CD276, CD2AP, CD2BP2, CD44, CD47, CD70, CD93, CD99, CDC20, CDC23, CDC26, CDC37, CDC42BPB, CDC42EP4, CDC42SE1, CDC6, CDCA3, CDCA8, CDCP1, CDH1, CDH10, CDH6, CDK12, CDK13, CDK14, CDK17, CDK5, CDK7, CDYL, CELF1, CELSR1, CENPA, CENPB, CENPF, CEP131, CEP43, CEP55, CEPT1, CETN2, CFL1, CFL2, CHAMP1, CHCHD3, CHCHD6, CHD2, CHD3, CHD4, CHEK1, CHERP, CHGA, CHMP1A, CHMP2A, CHMP2B, CHMP3, CHMP4B, CHMP4C, CHMP5, CHP1, CHRDL1, CIAPIN1, CILK1, CILP, CIT, CKAP2L, CKAP5, CLASP1, CLASP2, CLASRP, CLDN1, CLDN2, CLDN3, CLDN4, CLDN7, CLDN8, CLIC1, CLINT1, CLIP1, CLMB, CLMP, CLN3, CLN6, CLNS1A, CLPTM1L, CLTA, CLTC, CMTR1, CNGA2, CNKSR3, CNNM3, CNOT12, CNOT3, CNP, COBL, COBLL1, COG4, COG5, COIL, COL16A1, COL17A1, COL1A1, COL3A1, COL6A3, COMT, COPA, COPB2, COPS3, CPAP, CPD, CPNE1, CPNE3, CPSF7, CPXM2, CRACR2B, CRELD2, CRIM1, CRIP1, CRKL, CRTAP, CSF1, CSNK1A1, CSNK1D, CSNK1E, CSNK1G3, CSNK2B, CSPP1, CSRP1, CSTF3, CTNNA1, CTNNB1, CTNNBL1, CTNND1, CTPS1, CTR9, CTTN, CTTNBP2NL, CTU1, CUEDC1, CWC22, CWC25, CWF19L2, CXADR, CXCR4, CYB561, CYBRD1, CYFIP1, CYP17A1, DAB2, DAG1, DAP, DBI, DBN1, DBR1, DCAF5, DCBLD1, DCBLD2, DCK, DCP1A, DCP1B, DDA1, DDB2, DDX1, DDX20, DDX21, DDX24, DDX39A, DDX42, DDX47, DDX51, DDX6, DEK, DENND1A, DENND4A, DENND5B, DENR, DEPDC1B, DEPTOR, DESI1, DHX8, DIAPH3, DIDO1, DIP2B, DIP2C, DIS3L2, DISP2, DKC1, DLG1, DLG3, DLG4, DLG5, DLGAP4, DMTN, DMXL1, DNAJA1, DNAJB6, DNAJC1, DNAJC16, DNAJC2, DNAJC5, DNHD1, DNM1L, DNMT1, DOCK5, DOCK6, DOCK7, DOCK9, DOP1B, DPM1, DPYSL2, DPYSL3, DRC11, DSG2, DSN1, DSP, DST, DSTN, DTNB, DTX3L, DTX4, DUSP18, DVL3, DYNC1H1, DYNC1LI1, DYNC1LI2, DYRK2, DYRK3, EAPP, EBAG9, ECT2, EDC3, EDC4, EDF1, EEF1D, EEF2, EFCC1, EFHD2, EFNB1, EFNB2, EFR3A, EGFR, EHBP1, EHBP1L1, EHD1, EHD2, EHD4, EI24, EIF2A, EIF2AK2, EIF2B5, EIF2S2, EIF3E, EIF3H, EIF4A3, EIF4B, EIF4EBP1, EIF4ENIF1, EIF4G1, EIF4G3, EIF5B, ELF1, ELP1, EMC4, EML3, EML4, ENO1, ENSA, ENTR1, ENTREP3, EPB41, EPB41L1, EPB41L2, EPB41L4A, EPB41L5, EPHA2, EPHA4, EPHB3, EPHB4, EPPK1, EPRS1, EPS15, EPS15L1, EPS8, EPS8L2, ERBB2, ERBB3, ERBIN, ERCC5, ERCC6L, ERGIC2, ERMAP, ESF1, ESYT1, ESYT2, EVA1A, EVA1B, EVL, EXOC1, EXOSC2, EZH2, F11R, F2R, F2RL1, F3, FAM110A, FAM110B, FAM111A, FAM120A, FAM131B, FAM168B, FAM171A1, FAM171B, FAM177A1, FAM234A, FAM234B, FAM53C, FARP1, FASN, FAT4, FBL, FBXL20, FBXO28, FBXO46, FCHO2, FERMT2, FFAR4, FGD1, FGD3, FGFR3, FGFR4, FGFRL1, FKBP15, FKBP3, FKBP5, FLCN, FLII, FLNA, FLNB, FLNC, FLOT1, FLRT3, FLVCR1, FMNL1, FMNL2, FMNL3, FN1, FNBP1, FNBP1L, FNTA, FOSL2, FOXA1, FOXJ2, FOXK1, FOXP4, FRMD6, FRS2, FRYL, FTH1, FTSJ3, FXYD3, GAB1, GABARAPL2, GADD45GIP1, GAK, GAL, GALNT3, GALNT7, GANAB, GAPDH, GAPVD1, GAREM1, GAS2L3, GATA3, GATAD2A, GBF1, GCN1, GDPD5, GFPT1, GID8, GIGYF2, GIT1, GJA1, GJA5, GJB1, GMIP, GMPR2, GMPS, GNA13, GNAI3, GNAS, GNG12, GNG5, GNL3L, GOLM1, GOLM2, GORASP2, GPCPD1, GPD2, GPI, GPM6A, GPR39, GPRASP2, GPRC5A, GPRC5B, GPRC5C, GPRIN1, GPS1, GPSM2, GRB2, GRB7, GRK2, GRPR, GRWD1, GSE1, GSK3A, GSK3B, GTF2I, GTF3C1, GTF3C3, GTF3C4, GTPBP1, GTSE1, GYS1, H1-0, H1-10, H1-2, H1-3, H1-4, H1-5, H2AX, H3-3A, H3-4, H4C1, HACL1, HADHA, HARS2, HAT1, HDAC1, HDAC2, HDGF, HDGFL2, HDLBP, HEATR5A, HEATR5B, HEATR6, HEBP2, HECTD1, HECTD4, HEG1, HELZ2, HERC1, HID1, HIRIP3, HLA-A, HLA-C, HLA-E, HMGA1, HMGA2, HMOX1, HMOX2, HNRNPA0, HNRNPA1, HNRNPA2B1, HNRNPA3, HNRNPAB, HNRNPC, HNRNPD, HNRNPF, HNRNPH1, HNRNPK, HNRNPM, HNRNPU, HOMER3, HP1BP3, HPS5, HRH1, HSD17B4, HSF1, HSP90AA1, HSPA14, HSPA4, HSPA8, HSPB1, HSPBP1, HSPD1, HSPG2, HSPH1, HTATSF1, HTR1B, HTT, HUWE1, HYCC2, IARS1, ICAM1, IFFO2, IFI16, IFNAR1, IFNGR1, IFT172, IFT38, IFT54, IFT74, IFT88, IGF2BP1, IGF2R, IGFBP1, IGFBP5, IGSF1, IGSF9, IKBKB, IL1RAP, IL6ST, ILF3, ILK, IMMT, IMPDH2, INCENP, INTS10, IQGAP1, IQSEC1, IRF2BP1, IRF2BP2, IRF2BPL, IRS1, IRS2, IRS4, IST1, ITGA2, ITGA3, ITGA4, ITGA5, ITGA6, ITGA9, ITGAV, ITGB1, ITGB3, ITGB4, ITGB5, ITPR3, ITPRID2, ITSN1, ITSN2, IWS1, JAG1, JOSD1, JPH1, JPH2, JUP, KANK1, KATNA1, KCMF1, KCNH7, KCTD10, KCTD3, KDF1, KDM2A, KDM5C, KHNYN, KHSRP, KIAA0319L, KIAA0753, KIAA1143, KIAA1217, KIAA1549, KIAA1671, KIF11, KIF13A, KIF13B, KIF14, KIF15, KIF18A, KIF18B, KIF1B, KIF20A, KIF20B, KIF21A, KIF23, KIF3A, KIF4A, KIF7, KIFAP3, KIRREL1, KITLG, KLC1, KLC2, KLC4, KLRG2, KMT2A, KMT2D, KNL1, KPNA3, KPNA5, KPNA6, KRI1, KRIT1, KRR1, KRT18, KTN1, LAD1, LAMB1, LAMC2, LAMTOR1, LAPTM4A, LARP1, LARP4, LARP7, LAS1L, LASP1, LAYN, LBR, LDLRAP1, LEMD2, LEMD3, LEO1, LGALS3BP, LIG1, LIG3, LIMA1, LIMS1, LLGL2, LMNA, LMNB1, LMO7, LNPEP, LRFN4, LRIG1, LRP12, LRP6, LRRC8D, LRWD1, LSM14A, LSR, LTBP1, LTBP2, LUC7L3, LUZP1, LY9, LYN, M6PR, MACF1, MACROH2A1, MACROH2A2, MADD, MAGED2, MAGI3, MANSC1, MAP1A, MAP1B, MAP1S, MAP2K2, MAP2K4, MAP2K7, MAP3K20, MAP3K7, MAP4, MAP4K4, MAP7D1, MAP7D3, MAPK14, MAPK1IP1L, MAPK3, MAPK6, MAPKAP1, MARCKS, MARCKSL1, MARF1, MARK1, MARK2, MARK3, MARK4, MARVELD2, MAST2, MATR3, MBD1, MBD3, MBNL1, MBOAT2, MBOAT7, MBP, MCM2, MCM3, MCM6, MCMBP, MCOLN1, MDH1, MDK, MECP2, MED12, MED13, MED14, MED19, MELK, MET, METTL16, MFAP3L, MFGE8, MFSD6, MIA3, MIB2, MICAL1, MICAL3, MICALL1, MICALL2, MIDEAS, MIEN1, MINK1, MIOS, MIS18BP1, MISP, MITD1, MKI67, MLF2, MLLT1, MLPH, MOB3C, MON2, MORC2, MPDZ, MPP7, MPRIP, MPZL1, MPZL2, MPZL3, MRPL1, MRPS16, MSH6, MSI1, MSN, MST1R, MSTN, MTA2, MTA3, MTCL1, MTCL2, MTDH, MTMR3, MTMR6, MTOR, MUC1, MUC5AC, MVB12A, MVB12B, MVD, MVP, MXRA8, MYBBP1A, MYCBP2, MYH10, MYH14, MYH9, MYL6, MYO10, MYO18A, MYO1C, MYO5A, MYO5B, MYO6, MYO9B, MYOF, MYPN, N4BP1, NAA10, NAA40, NACA, NAF1, NAMPT, NANS, NAP1L4, NARF, NASP, NBN, NCAM1, NCAM2, NCAPG, NCBP1, NCOA3, NCOA4, NCOA7, NCOR2, NCR3LG1, NDC1, NDRG1, NDRG3, NECTIN1, NECTIN2, NECTIN3, NEDD1, NEDD4L, NEDD9, NEFM, NEK2, NELFE, NEO1, NES, NEXN, NF1, NF2, NFATC2IP, NFX1, NGFR, NHERF1, NHS, NHSL2, NHSL3, NIBAN2, NID2, NIFK, NIPBL, NKTR, NMD3, NMNAT1, NOC2L, NOL7, NOLC1, NONO, NOP2, NOP56, NOP58, NOS1AP, NOSIP, NOSTRIN, NOTCH2, NPDC1, NPM1, NPY1R, NQO1, NRAP, NRBP1, NRF1, NRG1, NRK, NRP1, NRSN2, NSF, NSFL1C, NSRP1, NSUN2, NTSR1, NUCB1, NUCB2, NUCKS1, NUCLEOLIN, NUDC, NUF2, NUFIP2, NUMA1, NUMB, NUP107, NUP153, NUP155, NUP210, NUP214, NUP88, NUP98, OBI1, OBSCN, OBSL1, OCIAD1, OCLN, OGFR, OPTN, ORC1, ORC6, OSBP, OSBPL11, OSBPL3, OSBPL8, OSTF1, OSTM1, OTUD4, OTUD7B, OXSR1, OXTR, PACSIN3, PADI2, PAF1, PAFAH1B2, PAICS, PAK1IP1, PAK2, PAK4, PAK6, PALLD, PALM2AKAP2, PALM3, PAN3, PARD3, PARP1, PARP10, PARP4, PARVA, PATJ, PATL1, PAXBP1, PBDC1, PBK, PBXIP1, PCBP1, PCBP2, PCDH1, PCDH19, PCDH7, PCDHB4, PCDHB5, PCDHGA2, PCDHGC3, PCM1, PCSK9, PCYT1A, PDAP1, PDCD4, PDCD5, PDCD6IP, PDCL, PDCL3, PDE3A, PDE8A, PDLIM5, PDS5B, PEA15, PEAK1, PEBP1, PELI1, PELP1, PES1, PEX1, PEX19, PFDN4, PFKP, PGAM5, PGM2, PGM2L1, PGM3, PGM5, PGRMC1, PGRMC2, PHACTR4, PHC3, PHF14, PHF6, PHF8, PHIP, PHKA1, PHKA2, PHKB, PHLDA1, PHLDA2, PHLDB2, PHLDB3, PHRF1, PI4K2A, PI4K2B, PI4KA, PIEZO1, PIGR, PIK3C2A, PIMREG, PITPNB, PITPNM1, PJA1, PJA2, PKM, PKN1, PKN2, PKP2, PKP3, PKP4, PLCD1, PLCH1, PLCL2, PLEC, PLEK2, PLEKHA2, PLEKHA6, PLEKHA7, PLEKHN1, PLS3, PLXDC2, PLXNA1, PML, PNISR, PNMT, PNN, PNPLA2, PODXL, POGZ, POLD3, POLDIP2, POLR1D, POLR1F, POLR3E, POP1, PPAN, PPFIA1, PPFIA3, PPFIBP1, PPFIBP2, PPHLN1, PPIA, PPIG, PPIL1, PPP1CB, PPP1R10, PPP1R12A, PPP1R16A, PPP1R18, PPP1R3D, PPP2R3A, PPP4R2, PPP6R1, PPP6R3, PRAG1, PRC1, PRCC, PRDX1, PREX1, PRKAA1, PRKAB1, PRKAR1A, PRKAR1B, PRKAR2A, PRKAR2B, PRKCB, PRKCD, PRKDC, PRKRA, PRMT9, PROM2, PROSER2, PRP4K, PRPF3, PRPF38B, PRPF4, PRPF40A, PRPSAP1, PRPSAP2, PRR15L, PRRC2A, PRRC2B, PRRC2C, PRRG4, PRRT3, PSEN1, PSIP1, PSMA2, PSMA3, PSMA5, PSMB10, PSMC1, PSMD1, PSMD2, PSMD8, PSME4, PTBP1, PTBP3, PTDSS1, PTDSS2, PTGFRN, PTK2, PTK7, PTMA, PTOV1, PTPN1, PTPN11, PTPN12, PTPN13, PTPN14, PTPN2, PTPN3, PTPRG, PTPRK, PTPRM, PTPRU, PTS, PTTG1IP, PUM2, PURB, PVR, PWP1, PXN, PYCR2, PYGB, QSOX2, RAB10, RAB11FIP1, RAB11FIP5, RAB12, RAB18, RAB20, RAB28, RAB31, RAB34, RAB35, RAB5C, RAB8A, RAB8B, RABEP1, RABGAP1, RABGEF1, RABGGTB, RACGAP1, RACK1, RAD18, RAD23B, RAE1, RAF1, RALA, RALBP1, RALGAPA1, RALGAPA2, RALGPS2, RALY, RAMAC, RANBP10, RANBP2, RAP1GAP, RAPGEF6, RAPH1, RASA3, RASGEF1A, RAVER1, RBBP6, RBM10, RBM12, RBM12B, RBM14, RBM15, RBM15B, RBM17, RBM25, RBM26, RBM27, RBM28, RBM33, RBM39, RBM4, RCC1, RCN1, RCOR1, RCSD1, REEP1, REEP3, REEP4, REPS1, RER1, RERE, RET, RETREG2, RETREG3, RETSAT, RFC1, RFTN1, RGS18, RGS19, RHBDF1, RHBDF2, RHOV, RIBC2, RIC8A, RICTOR, RIF1, RIGI, RIN1, RIN2, RIOK1, RMDN3, RNASEH1, RNF113A, RNF139, RNF14, RNF19A, RNF216, RNF31, RNF43, RNPEP, RNPS1, ROBO1, RPA2, RPGR, RPL10A, RPL12, RPL13, RPL14, RPL15, RPL17, RPL18A, RPL19, RPL21, RPL23A, RPL26, RPL28, RPL29, RPL3, RPL30, RPL34, RPL4, RPLP0, RPRD2, RPS2, RPS20, RPS27, RPS3, RPS3A, RPS6, RPS6KA3, RPS6KB1, RPS8, RPSA, RPTOR, RRAS2, RRBP1, RRP15, RRP1B, RRP36, RSF1, RSL1D1, RSPH6A, RSRC2, RTCA, RTKN, RTKN2, RTN3, RTN4, RYBP, S100A11, S100A13, S100A14, S100A16, S100A9, S1PR3, SAC3D1, SACK1B, SACK1F, SACK1G, SACK1H, SACS, SAMD15, SART3, SASH1, SCAF1, SCAF8, SCAMP2, SCAMP3, SCAMP4, SCARF2, SCRIB, SCYL2, SDC1, SDC2, SDC4, SDCBP, SDCBP2, SDF4, SEC14L1, SEC16A, SEC22B, SEC23IP, SEC31A, SEC61A1, SEC61B, SEC62, SEMA4B, SEMA4C, SENP3, SERBP1, SERINC1, SERINC5, SF1, SF3B1, SF3B2, SFN, SGCE, SGPP1, SH2D3A, SH3BP1, SH3BP2, SH3BP4, SH3GL1, SH3KBP1, SH3PXD2A, SH3RF2, SHANK2, SHANK3, SHB, SHCBP1, SHTN1, SIN3A, SIPA1L1, SIPA1L3, SIRT1, SKIC2, SKP1, SLAIN2, SLC12A2, SLC12A4, SLC12A6, SLC12A7, SLC15A4, SLC16A1, SLC16A2, SLC16A3, SLC16A7, SLC19A1, SLC1A3, SLC1A5, SLC20A1, SLC20A2, SLC22A4, SLC26A11, SLC26A2, SLC2A1, SLC2A13, SLC30A1, SLC35B2, SLC38A1, SLC38A2, SLC39A10, SLC39A7, SLC3A2, SLC43A1, SLC43A2, SLC44A1, SLC44A2, SLC44A3, SLC4A1AP, SLC4A2, SLC4A7, SLC6A8, SLC7A11, SLC7A2, SLC7A5, SLC7A6OS, SLC8A1, SLC9A1, SLCO4A1, SLITRK6, SLK, SLMAP, SLTM, SLU7, SMARCA2, SMARCA4, SMARCA5, SMARCC1, SMARCC2, SMARCD2, SMG1, SMG7, SNAP23, SND1, SNIP1, SNRNP200, SNRNP27, SNRPC, SNTB1, SNTB2, SNW1, SNX11, SNX12, SNX17, SNX18, SNX33, SOD3, SON, SORBS1, SORBS3, SORT1, SOS1, SP100, SPAG1, SPAG5, SPAG9, SPANXB1, SPAST, SPATA2L, SPATS2L, SPECC1L, SPEN, SPINT2, SPN, SPRY4, SPTBN1, SPTBN2, SPTBN5, SQSTM1, SRC, SRCAP, SREK1, SRF, SRFBP1, SRGAP1, SRGAP2, SRP14, SRP9, SRRM1, SRRM2, SRRT, SRSF1, SRSF10, SRSF11, SRSF2, SRSF3, SRSF5, SRSF6, SRSF7, SRSF8, SSB, SSH1, SSH3, SSRP1, ST13, STAB2, STARD10, STARD13, STARD3, STAT3, STAU1, STC2, STIM1, STIP1, STK10, STK11IP, STK3, STMN1, STMN3, STRIP1, STRN, STRN3, STT3B, STUB1, STX12, STX3, STX4, STX6, STXBP3, STXBP5, SUB1, SULF2, SUMO1, SUPT16H, SUPT5H, SUSD3, SVIL, SVIP, SYMPK, SYNGR2, SYNJ2, SYNRG, SYT11, SYT13, SYT7, SYTL4, SYVN1, SZRD1, TACC2, TACSTD2, TAF12, TAGLN2, TALDO1, TANC1, TANC2, TAOK1, TARS1, TAX1BP1, TBC1D10B, TBC1D2, TBC1D2B, TBC1D30, TBC1D4, TBC1D9B, TBCB, TBKBP1, TBXA2R, TC2N, TCEA3, TCOF1, TCP1, TCP11L1, TENM3, TENT4A, TEP1, TEX10, TEX2, TFAP2C, TFAP2D, TFIP11, TFRC, TGFB1I1, TGFBR2, TGOLN2, THOC2, THOC5, THOC7, THRAP3, THUMPD1, TICAM2, TIMM8A, TJP1, TJP2, TJP3, TK1, TKT, TLN1, TMBIM1, TMC4, TMC6, TMC8, TMCO1, TMEM109, TMEM132A, TMEM184B, TMEM40, TMEM45A, TMEM45B, TMEM51, TMEM59, TMEM79, TMF1, TMPO, TMSB10, TMSB4X, TMX1, TMX2, TNC, TNFAIP3, TNFRSF21, TNIK, TNIP1, TNS1, TNS3, TNS4, TOE1, TOM1, TOM1L1, TOM1L2, TOMM34, TOMM70, TOP1, TOP2A, TOP2B, TOR1AIP1, TP53, TP53BP1, TP53I11, TPBG, TPCN1, TPD52, TPD52L2, TPI1, TPO, TPPP, TPPP3, TPRN, TPX2, TRA2A, TRA2B, TRAF2, TRAF4, TRAFD1, TRIL, TRIM25, TRIM28, TRIM3, TRIM33, TRIM37, TRIO, TRIP10, TRIP12, TRIP13, TRO, TRPM4, TRPM7, TRPS1, TSC2, TSFM, TSG101, TSNAX, TSPAN13, TSSC4, TTC39B, TTC7A, TTI1, TTK, TTN, TTYH2, TTYH3, TUBGCP3, TVP23B, TWF2, TXLNG, TXNL1, U2AF2, UBA1, UBAP1, UBAP2L, UBASH3B, UBE2J1, UBE2M, UBE2O, UBE2V1, UBE4B, UBR4, UBR5, UBTD1, UBTF, UCHL3, UEVLD, UGT8, UIMC1, UMAD1, UPP1, UQCRC1, USP10, USP16, USP20, USP24, USP32, USP36, USP39, USP6NL, USP8, USP9X, UTP11, UTP18, VAMP8, VAPB, VASH2, VAV2, VCAN, VCL, VCP, VCPIP1, VDAC1, VDAC2, VDAC3, VGF, VIM, VIPR1, VIRMA, VPS11, VPS13C, VPS13D, VPS28, VPS35, VPS37D, VPS4A, VPS4B, VPS50, VPS9D1, VWA1, WAPL, WASHC5, WASL, WBP1, WDR11, WDR20, WDR26, WDR4, WDR43, WDR44, WDR48, WDR59, WDR62, WDR7, WDR70, WDR77, WFS1, WIZ, WNK1, WWP1, WWP2, XPR1, XRCC1, XRCC6, XRN2, YBX1, YBX3, YES1, YLPM1, YPEL5, YRDC, YTHDC1, YWHAB, YWHAG, ZBTB7A, ZC3H11A, ZC3H13, ZC3H14, ZC3H18, ZC3H3, ZC3HAV1, ZC3HC1, ZDHHC5, ZFP36L1, ZFP91, ZFR, ZFYVE19, ZFYVE28, ZKSCAN1, ZMYM3, ZMYM4, ZMYND8, ZNF106, ZNF208, ZNF217, ZNF235, ZNF316, ZNF318, ZNF326, ZNF365, ZNF460, ZNF532, ZNF559, ZNF592, ZNF638, ZNF639, ZNF652, ZNF687, ZRANB1, ZRANB2, ZSWIM8, ZYX, ZZEF1
Column: 42003_2019_570_MOESM4_ESM.xlsx-Phosphosites_EVs-Unnamed_58
Caption: Supplementary Data 2

Genes (97): AAK1, AKT2, ANTXR1, ARAF, AURKA, AXL, BCR, BMPR2, BRAF, BRD2, BRD4, CAMK2D, CAMK2G, CAMK4, CASK, CDK12, CDK13, CDK17, CDK5, CDK7, CHEK1, CILK1, CIT, CLASP1, DYRK2, DYRK3, EGFR, EIF2AK2, EPHA2, EPHA4, EPHB3, EPHB4, ERBB2, ERBB3, FGFR3, FGFR4, GAK, GRK2, GSK3A, GSK3B, IKBKB, ILK, LYN, MAP2K2, MAP2K4, MAP2K7, MAP3K20, MAP3K7, MAP4K4, MAPK3, MAPK6, MARK1, MARK2, MARK3, MARK4, MAST2, MELK, MET, MST1R, MTOR, NEK2, NRBP1, NRK, OBSCN, PAK2, PAK4, PAK6, PBK, PKN1, PKN2, PRAG1, PRKCB, PRP4K, PRPF4, PTK2, PTK7, RAF1, RET, RIOK1, RPS6KA3, SCYL2, SLK, SLTM, SMG1, SRC, STK10, STK3, TGFBR2, TNIK, TRIM28, TRIM33, TRIO, TRPM7, TTK, TTN, WNK1, YES1
Column: 42003_2019_570_MOESM4_ESM.xlsx-EV_Kinases-Unnamed_58
Caption: Supplementary Data 2

Paper: PMC6722120
